Source: Rummagene, which extracts columns of genes from supplementary tables. Genes are given as human symbols even where the study used another organism, and not in the table's order.

Genes (6): FTO, ACTB, IGF2BP1, RNF123, ALKBH5, PKM
Column: 12967_2025_7129_MOESM1_ESM.docx-1-Gene

Paper: PMC12523176
